Paper: PMC3029275
Source: Rummagene, which extracts columns of genes from supplementary tables. Genes are given as human symbols even where the study used another organism, and not in the table's order.

Column: pone.0015965.s008.doc-0-Symbol
Caption: networks generated by IPA are provided in Fig. 2 and Tables S3, S4, S5, **S6**  List of the overexpressed genes found in the fourth network (see Fig. 2D ). (DOC)  Click here for additional data file
Genes (25): ADRB1, AIFM3, ATP2B4, CAMK2A, CASK, CDK5R2, EEF2K, EPB41L1, GPLD1, GRIN2C, HLA-DQA1, ILDR1, KALRN, LAMB2, MYH14, MYH8, NRXN1, PLA2G2C, PLA2G2D, PLA2G3, PLA2G4E, PLD2, PTPA, STRN, STXBP1

Column: pone.0015965.s006.doc-0-Symbol
Caption: four top networks generated by IPA are provided in Fig. 2 and Tables S3, **S4**  List of the overexpressed genes found in the second network (see Fig. 2B ). (DOC)  Click here for additional data file
Genes (27): ALAS1, ATF7, CLTB, DNER, EHMT2, ELF5, EN1, FOLR2, GGA1, HIPK3, HMGA2, HMOX1, HNRNPL, ITGA2, JUN, LAIR1, LMO2, MAFG, NHLH2, NOS1, NOS2, PRDM1, RSAD2, SLC19A1, SPIB, SYT3, TPM2

Column: pone.0015965.s009.doc-0-Symbol
Caption: from 39 to 14. The four top networks are provided in Figure 3 and **Tables S7**  List of the downexpressed genes found in the first network (see Fig. 3A ). (DOC)  Click here for additional data file
Genes (28): AEBP1, AGAP2, CD36, CITED1, CYP4F2, CYP7A1, DNM3, EP300, ESR1, GRIK1, HOMER2, HOMER3, HSD3B2, LCOR, MED16, MN1, N4BP2, NR5A2, OPHN1, OSM, POU4F1, POU4F2, SHANK3, SORBS3, THRA, THRSP, UCP1, ZNF384

Column: pone.0015965.s007.doc-0-Symbol
Caption: top networks generated by IPA are provided in Fig. 2 and Tables S3, S4, **S5**  List of the overexpressed genes found in the third network (see Fig. 2C ). (DOC)  Click here for additional data file
Genes (25): ACP7, ACTA1, ACTC1, CELA3B, CENPO, CHRND, ECE1, EPC1, FASLG, FURIN, GNRH1, IDE, MEF2C, MYOG, NCKIPSD, NR4A1, OMA1, PACSIN2, PAPPA, PCSK1, POU3F1, SMYD1, TBC1D10A, THTPA, WDR76

Column: pone.0015965.s010.doc-0-Symbol
Caption: to 14. The four top networks are provided in Figure 3 and Tables S7, **S8**  List of the downexpressed genes found in the second network (see Fig. 3B ). (DOC)  Click here for additional data file
Genes (26): CAMK4, CDC14A, CDH1, CHM, CHML, CRYAA, CRYAB, CTDP1, CUL4A, DCAF11, DSG1, EPB41, ERMN, MED15, MEN1, MLPH, PLEC, PTPA, RAB17, RAB27A, RAVER1, S100A8, SNAI1, USP6NL, VANGL1, VARS1

Column: pone.0015965.s011.doc-0-Symbol
Caption: 14. The four top networks are provided in Figure 3 and Tables S7, S8, **S9**  List of the downexpressed genes found in the third network (see Fig. 3C ). (DOC)  Click here for additional data file
Genes (25): ADIPOQ, BAG4, BGLAP, BLK, BRAF, CCAR1, FYB1, GABRG2, GAD1, HSP90AA1, ID3, LAX1, LCP2, MOS, MYL2, NKX2-5, PECAM1, PIK3R1, PITX2, PRKCB, PRKCE, SHANK2, SOCS6, TCL1A, TTK

Column: pone.0015965.s005.doc-0-ymbol
Caption: 13, the four top networks generated by IPA are provided in Fig. 2 and **Tables S3**  List of the overexpressed genes found in the first network (see Fig. 2A ). (DOC)  Click here for additional data file
Genes (30): ACTBL2, AFP, APLP1, APOM, ARG1, ARRB1, CCNT1, CD5L, EBAG9, GLP1R, HAS2, HEXIM1, ITCH, LASP1, LATS1, LIMK1, MLANA, MUC4, PELP1, PRKG1, PRUNE2, RRH, SAV1, SNTG1, TBXT, TCOF1, TGFBR1, TNFSF10, TOE1, TRPV6
